Paper: PMC5391254
Source: Rummagene, which extracts columns of genes from supplementary tables. Genes are given as human symbols even where the study used another organism, and not in the table's order.

Column: v1.xml-TABLE_I-Formal_name; v1.xml-TABLE_II-Formal_name; v1.xml-TABLE_III-Formal_name
Genes (42): NR1D1, RXRA, RARB, NR3C1, ESRRA, NR4A1, VDR, NR0B2, NR1D2, NR1H4, NR2F6, NR4A3, NR6A1, PPARG, NR2F1, RARG, NR3C2, ESR1, NR1H2, ESRRB, PPARD, AR, HNF4A, NR2C1, ESR2, PGR, RXRB, NR4A2, RARA, HNF4G, RXRG, NR2C2, RORC, THRB, RORB, NR1H3, RORA, ESRRG, PPARA, NR2F2, NR5A2, THRA
